Source: Rummagene, which extracts columns of genes from supplementary tables. Genes are given as human symbols even where the study used another organism, and not in the table's order.

Genes (8): CD19, CD4, CD44, CD86, CXCR4, CXCR5, SDC1, SELL
Column: 41467_2024_52714_MOESM1_ESM.pdf-74-Target

Paper: PMC11461939
